Source: Rummagene, which extracts columns of genes from supplementary tables. Genes are given as human symbols even where the study used another organism, and not in the table's order.

Genes (20): ANKRD22 BCL3 BIRC3 CEBPD CTSD CYP27A1 GBP4 GBP5 IFNGR1 IL1RN IL6R IMPA2 IRAK3 JUNB PLSCR1 RGS2 S100A11 STAT1 TIMP1 VDR
Column: JCMM-28-e18175-s001.docx-0-Supplementary_Table_1_Top_20_node_genes_ranked_by_Degree_algorithm_1

Paper: PMC10919158
